Gene lists read by software from the paper's tables and supplementary files (Rummagene). Names were converted to human gene symbols, whatever the organism studied; row order is not kept.

Genes (25): ADAMTS6 CD79B CD86 CTLA4 EGR2 ERCC2 ERCC5 EWSR1 FGFR3 GNRH2 GRM4 GSTM1 GSTT1 IGF1 IL10 IL6 MDM2 NUDT6 PRKCG RECQL5 TBXT TNF TP53 VEGFA WRN
Column: oncotarget-09-18607-s003.docx-0-Gene
Caption: ethnicity of the different datasets. The results of data meta-analyses are comprehensively reported in **Supplementary Table 2**

Genes (18): ADAMTS6 CD86 CTLA4 EGR2 ERCC2 ERCC5 FGFR3 GRM4 GSTM1 GSTT1 IL10 MDM2 NUDT6 PRKCG RECQL5 TBXT TP53 VEGFA
Column: oncotarget-09-18607.nxml--Genes
Caption: The details of significant associations are reported in Table **2**  Meta-analysis results: genetic variants significantly associated with sarcoma riskZNF365, ADOADO, EGR2EGR2EGR2, LOC107984012CTLA4PRKCGLOC107984012TTP53CD86NUDT6MDM2ADAMTS6ERCC5ERCC2IL10GRM4VEGFAFGFR3RECQL5XRCC3, KLC1GSTT1LOC107984012 NRBF2GSTM1

Paper: PMC5915097
